Gene lists read by software from the paper's tables and supplementary files (Rummagene). Names were converted to human gene symbols, whatever the organism studied; row order is not kept.

Genes (7): BDNF, DUSP4, EGR4, SCG2, SERTM1, SST, VGF
Column: NIHPP2025.10.17.683150V1-supplement-1.pdf-0-Gene

Paper: PMC12633229
